Paper: PMC10851015
Gene lists read by software from the paper's tables and supplementary files (Rummagene). Names were converted to human gene symbols, whatever the organism studied; row order is not kept.

Column: main.nxml-Table_2-Gene_Symbol; main.nxml-Table_3-Gene_Symbol; mmc1.pdf-3-Unnamed_0
Genes (19): APOC3, COL1A2, COL1A1, SECTM1, SERPINA1, PIGR, TRIM33, KRT1, ALB, COL3A1, IGLL5, HSP90AB1, CALD1, A1BG, PI16, AHSG, FTSJ3, CRNN, PTGDS

Column: mmc1.pdf-4-Gene
Genes (8): AHSG, A1BG, ALB, COL1A2, COL1A1, APOC3, CALD1, COL3A1

Column: mmc1.pdf-5-CRNN
Genes (10): PI16, TRIM33, HSP90AB1, SERPINA1, IGLL5, PIGR, SECTM1, KRT1, FTSJ3, PTGDS

Column: mmc1.pdf-6-Protein
Genes (14): A1BG, COL1A1, PIGR, CRNN, SERPINA1, ALB, HSP90AB1, KRT1, APOC3, COL1A2, COL3A1, TRIM33, PI16, FTSJ3

Column: mmc1.pdf-8-Gene
Genes (7): PTGDS, COL1A1, ALB, COL1A2, COL3A1, SERPINA1, PIGR

Column: mmc1.pdf-9-Gene
Genes (51): CRNN, SPATA33, CLU, APOC3, HSP90AB1, CALD1, IGF2, COL6A1, COL3A1, SAA2, SERPINC1, CD99, PRPF3, IL1RN, FTSJ3, B2M, COL13A1, COL23A1, ALB, COL7A1, LRRC25, FXYD2, PTGDS, AHSG, UMOD, SERPINA1, PIGR, CRH, FGA, COL2A1, COL1A2, SECTM1, FGB, PI16, IGLL5, A1BG, CDH1, C3, KRT1, LEMD3, ANXA1, APOA4, COL11A2, CACNA1B, ARFGEF1, COL1A1, PGLYRP1, VGF, SAA1, TRIM33, SPRR3
